Paper: PMC10839292
Gene lists read by software from the paper's tables and supplementary files (Rummagene). Names were converted to human gene symbols, whatever the organism studied; row order is not kept.

Column: EPI4-9-176-s001.docx-2-Cluster
Genes (8): C7 C4A C5 C3 C12orf57 C6 C9 C2
